Paper: PMC3412851 (part 3 of 9)
Source: Rummagene, which extracts columns of genes from supplementary tables. Genes are given as human symbols even where the study used another organism, and not in the table's order.

Column: pone.0042377.s012.xls-109T_vs_109N_up-Unnamed_11
Caption: the matched normal tissues, while an average of 1743 mRNAs (range from 1081–2140) down-regulated (**Table S12**)  Differentially Expressed mRNAs.(XLS)  Click here for additional data file
Genes (1058): A4GALT, ABCB6, ABCB9, ABCC3, ABCC9, ABCF2, ABCG2, ABI3, ABT1, ACAD11, ACAN, ACAP1, ACKR1, ACTN1, ACYP1, ADA, ADAMTSL4, ADAP2, ADCY3, ADCY6, ADCY7, ADGRG5, ADGRL4, ADIRF, ADISSP, ADM, ADORA2A, ADORA3, ADPRS, ADRA2C, ADSL, AEN, AGRN, AHNAK, AIDA, ALDOC, ALPI, ALPK2, AMIGO1, AMZ2, ANG, ANGPT2, ANGPTL4, ANKHD1-EIF4EBP3, ANKRD24, ANKRD49, ANO1, ANXA1, ANXA2, ANXA4, ANXA5, AP1S2, AP3S1, APLN, APLNR, APOBEC3F, APOBR, APOC1, ARHGAP15, ARHGAP42, ARHGDIB, ARHGEF15, ARHGEF16, ARL6IP5, ARMCX6, ARPC1B, ARPC5, ASCL2, ASGR1, ASPHD1, ATG16L2, B2M, B3GALT4, BAK1, BATF2, BCL2, BCL2A1, BCL6B, BICD1, BID, BIRC2, BLCAP, BLM, BLOC1S3, BLVRA, BNIP3, BOK, BOLA2, BORA, BST2, BTN3A1, BTN3A2, C10orf71, C14orf180, C17orf107, C17orf67, C19orf33, C1QA, C1QB, C1QC, C1QTNF5, C1RL, C1orf162, C1orf35, C1orf54, C2orf68, C3AR1, C4B, C9orf50, CALCRL, CALHM6, CAMK1D, CAMKK1, CAPN1, CAPN12, CARD16, CARD9, CARHSP1, CASP1, CAV2, CAVIN3, CBLN3, CBR3, CBX7, CCDC102A, CCDC127, CCDC34, CCDC74A, CCDC74B, CCDC85A, CCDC85B, CCDC90B, CCL18, CCL20, CCL5, CCND1, CCND2, CCND3, CCNJL, CCR10, CCR2, CCR7, CD163, CD1E, CD247, CD248, CD27, CD300A, CD34, CD36, CD3D, CD3E, CD40, CD47, CD52, CD6, CD74, CD93, CDCA4, CDHR1, CDK2AP2, CDK5RAP3, CDKN3, CDPF1, CEBPA, CEP170, CEP290, CEP68, CFAP251, CFB, CFD, CFLAR, CGREF1, CHAD, CHAF1A, CHML, CHST1, CHST10, CHST13, CHST14, CHST2, CHST7, CHTF18, CIMAP1B, CKLF, CLEC12A, CLEC14A, CLEC7A, CLIC1, CLIC2, CLMB, CLRN3, CNDP2, CNOT8, CNRIP1, CNTROB, COL23A1, COL4A1, COL5A2, COL5A3, COL6A2, COPZ2, CORO1A, COX4I2, COXFA4L2, CP, CPE, CPLX1, CRELD2, CRIP1, CRIP2, CRKL, CRYBB2, CRYGS, CSF3R, CSRP2, CST7, CSTB, CTSC, CXCL1, CXCL10, CXCL16, CXCR6, CYB5R3, CYB5R5, CYBC1, CYGB, CYP2J2, CYP2R1, DARS1, DBNDD2, DCTN6, DCX, DDB2, DDHD2, DDIT4, DDIT4L, DDX39A, DDX41, DEF6, DEGS1, DENND5A, DEPP1, DERL1, DHCR24, DHRS13, DIAPH2, DIPK2B, DLGAP5, DMRTA1, DNAJC1, DNAJC25-GNG10, DND1, DNTTIP2, DOC2A, DOK1, DOK2, DOK3, DPCD, DPEP2, DRAM1, DTWD1, DUSP12, DUSP18, DZIP1L, E2F2, ECSCR, EDNRB, EEF1D, EFCC1, EFHD2, EFNA1, EFNA3, EFNB2, EGFL7, EGFR, EGLN1, EGLN3, EHD2, EIF3B, EIF3D, EIF4EBP1, ELMO1, EMP3, ENO1, ENO2, ENOSF1, ENPEP, ENPP3, EOMES, EPM2AIP1, EPPK1, EPS8L2, EPSTI1, ERAP1, ERGIC1, ERI2, ESAM, ETV7, EVA1C, EXOC3L2, EXOC3L4, EXOC7, EXOSC5, F10, FABP5, FADS3, FAM110C, FAM124A, FAM156B, FAM167B, FAM219A, FAM241A, FAM43A, FAM53B, FAM89B, FAM90A1, FANCD2, FANCL, FBXL16, FBXL7, FBXO41, FCER1G, FCGR2B, FCHSD1, FEM1C, FEN1, FERMT3, FHL3, FIGNL1, FKBP11, FKBP1B, FKBPL, FLT1, FLT3LG, FLT4, FN1, FN3KRP, FOLR2, FOXF1, FOXL1, FOXQ1, FOXS1, FPR3, FRMD8, FSCN1, FUT4, FYN, FZD1, GABPB1, GABRR2, GAL3ST1, GAL3ST4, GBP2, GDF11, GEMIN7, GFOD1, GFPT1, GIMAP1, GIMAP5, GIMAP7, GINS2, GIT1, GIT2, GJA4, GLA, GLIPR1, GMFG, GNAI2, GNAZ, GNG10, GNG11, GNG2, GNLY, GNPDA2, GORAB, GPAT2, GPC1, GPC6, GPI, GPIHBP1, GPM6A, GPR146, GPR20, GPR35, GPR4, GPX7, GRAP, GRIK5, GRPEL2, GSTA4, GSTT2B, GUCY1A1, GUCY1B1, GYPC, GZMB, H1-10, H1-2, H2AC19, H2AC6, H2AC8, H2BC12, H2BC14, H2BC15, H2BC21, H2BC5, H4C11, H4C12, H4C15, H4C8, HAPLN3, HAUS5, HBM, HCFC1R1, HCK, HCST, HDAC9, HEYL, HHEX, HHIPL1, HIGD1B, HIGD2A, HILPDA, HK2, HLA-A, HLA-B, HLA-C, HLA-DMA, HLA-DMB, HLA-DOB, HLA-DPA1, HLA-DPB1, HLA-DQA1, HLA-DRA, HLA-DRB1, HLA-E, HLA-F, HMGCS2, HMGN3, HMGN4, HMOX1, HOXB4, HOXD9, HPCA, HRCT1, HS3ST2, HSCB, HSD17B7, HSPA12B, HSPA5, HSPA6, HSPB2, HTRA3, ICAM2, IER5L, IFI16, IFI27, IFI27L2, IFI44, IFIT5, IFNAR2, IGSF21, IKBIP, IL10RB, IL16, IL18, IL1RAP, IL32, IL4R, INF2, ING4, INO80C, INPP5D, INSIG2, IQCC, IRF7, IRX3, IRX5, ISG15, ISG20, ITGA1, ITGA5, ITGAM, ITM2A, JAM2, JAZF1, JMJD4, JPT1, KANK3, KCNIP4, KCNK3, KCNMA1, KCTD11, KCTD14, KCTD9, KDELR3, KDM4C, KIAA1586, KIF21B, KIF26A, KRABD3, L3MBTL2, LAIR1, LAIR2, LAMA4, LAMP2, LAPTM5, LCAT, LCN6, LDB2, LDHA, LEPROTL1, LGALS1, LGALS9C, LGI4, LHFPL6, LILRB1, LIMS1, LIX1L, LMAN2, LPAR2, LPCAT1, LRFN4, LRP3, LRRC17, LRRC23, LRRC4B, LRRC59, LRRC75B, LST1, LUC7L3, LXN, LY6E, LY96, LZTS1, MAD2L1, MAFB, MAMDC4, MANBA, MAP3K20, MAP4K1, MAP6D1, MAPK1, MARCKSL1, MASP1, MBD2, MCAM, MCM2, MCUB, MDFIC, MDK, MET, METTL17, METTL26, MFAP3L, MGAT2, MGLL, MICA, MICAL3, MIF, MIS18A, MITD1, MIXL1, MNS1, MPEG1, MPI, MPZL2, MRNIP, MRTO4, MS4A4A, MS4A6A, MS4A7, MSR1, MSX1, MT3, MTFP1, MVB12A, MXD3, MXRA7, MYBBP1A, MYCL, MYDGF, MYL5, MYOF, NAALADL1, NAB1, NARF, NCAN, NCAPH2, NCF4, NCK2, NEURL1B, NFKBIE, NFX1, NGFR, NHLRC1, NKG7, NLRP1, NMB, NME1-NME2, NME2, NME4, NNMT, NOL3, NOMO2, NOPCHAP1, NOSTRIN, NOTCH3, NOTCH4, NOVA2, NPDC1, NPM1, NR1H3, NR2C2AP, NRARP, NRIP2, NRM, NRP2, NT5C, NUB1, NUDT18, NUPR1, NXNL2, OAS1, OAS2, OAZ2, OBSCN, OLFML2A, OSBPL7, OSMR, OSTC, P3H1, P3H4, P4HA2, P4HB, P4HTM, PABPC4L, PAM, PAQR4, PARP9, PATZ1, PCDH12, PCDH17, PCDHB10, PCDHB14, PCDHB15, PCDHB16, PCDHB4, PCDHB5, PCDHB6, PCID2, PCSK6, PCYOX1L, PDCL, PDK1, PDLIM1, PDXP, PEAR1, PECAM1, PES1, PFKP, PGAM1, PGAM4, PGAP4, PGF, PGGHG, PGK1, PHETA2, PHF19, PHLDA3, PHPT1, PHYKPL, PIAS2, PIGF, PIGP, PITPNC1, PKD1, PKD1L2, PKM, PKN3, PLA2G4C, PLAAT4, PLAC8L1, PLEK2, PLIN2, PLPP1, PLSCR3, PLVAP, PLXDC1, PLXNA3, PLXND1, PMEPA1, PMP22, POF1B, POFUT4, POLD1, POLG, POLG2, POLR1H, POLR2D, POLR3H, POU2F2, POU5F1, POU5F1B, PPM1F, PPP1R3B, PPP1R3C, PPP1R3G, PPP1R9B, PPWD1, PRAM1, PRC1, PRDX4, PRMT2IP, PROCR, PRPF3, PRSS16, PRSS36, PRSS53, PSD4, PSIP1, PSMB10, PSMB8, PSMB9, PSMC3, PSME1, PSORS1C1, PTCH2, PTGS1, PTP4A3, PTPN22, PTPRCAP, PTPRF, PTPRU, PTRH2, PTTG1, PTTG2, PWWP2A, PYCARD, QRFPR, QSOX1, RAB24, RAB31, RAB33A, RAB3D, RAB42, RAB6B, RAB9B, RABL6, RAC2, RAD51C, RAD54B, RAMP2, RAMP3, RANBP1, RAP1GDS1, RAPGEFL1, RARS1, RASAL1, RASAL2, RASAL3, RASEF, RASIP1, RASL12, RBFOX2, RBP7, RBX1, RCAN2, RCSD1, RDH5, RELB, RELL1, REN, REP15, RESF1, RFC2, RFC3, RFLNB, RGCC, RGS1, RGS12, RGS14, RGS5, RIMBP3B, RIMBP3C, RIOK2, RIPK3, RIT1, RMI2, RNASE6, RNASEH2A, RNASET2, RNF113A, RNF149, RNF207, RNF213, RNFT1, ROBO4, RPA4, RPL13, RPL17, RPL34, RPL38, RPL41, RPL8, RPLP0, RPS14, RPS6KA1, RPUSD2, RRN3, S100A13, S100A3, S100A4, S1PR1, S1PR3, S1PR4, SAMHD1, SAMSN1, SANBR, SAP30, SCARA3, SCARB1, SCGB3A1, SCGN, SCLT1, SCNM1, SCO2, SDC3, SDF2L1, SDS, SEC61G, SELPLG, SEMA3D, SEMA3F, SEMA4C, SEMA5B, SEMA6B, SEMA7A, SEPTIN8, SERPINA1, SERPINB1, SERTAD2, SEZ6L2, SF3B3, SFN, SFT2D2, SFTPD, SGPP2, SH2B3, SH3GLB1, SH3PXD2B, SHFL, SHISA9, SHISAL2A, SHMT2, SIGLEC1, SIGLEC8, SIRPA, SIT1, SIVA1, SLA2, SLC12A2, SLC15A3, SLC15A4, SLC17A3, SLC25A45, SLC27A3, SLC28A1, SLC29A4, SLC2A5, SLC35E1, SLC66A3, SLCO3A1, SLITRK4, SLITRK6, SLX9, SMG8, SMYD2, SNAI3, SNAP29, SNAPC1, SNORC, SNRPD3, SOWAHD, SOX17, SOX18, SOX6, SP110, SP140, SPAG4, SPARCL1, SPDL1, SPIN4, SPINK5, SPN, SPRING1, SPRR2B, SPRY1, SQOR, SRD5A3, SRGAP2, SRSF1, ST8SIA4, STAMBPL1, STAT1, STBD1, STMN3, SUPT20H, SVOPL, SYNC, SYNGR1, SYNGR2, SYNPO2, SYT13, SYTL1, TAB1, TAL2, TAP2, TAPBP, TARP, TBC1D9B, TBCC, TBX5, TBXAS1, TCEA3, TCF3, TEDC2, TENT5A, TESC, TEX29, TFPT, TGFB1, TGFBI, THEMIS2, THG1L, TICAM1, TIFA, TIMP1, TIMP2, TIPE2, TK1, TLCD2, TLE3, TM4SF18, TM6SF1, TMCC3, TMED7, TMEM121, TMEM132A, TMEM204, TMEM229B, TMEM233, TMEM243, TMEM45A, TMEM54, TMEM91, TMEM92, TMSB10, TMSB15A, TMSB15B, TNFAIP8, TNFRSF10A, TNFRSF14, TNFRSF4, TNFSF13B, TOR4A, TPD52L2, TPI1, TPM1, TPPP3, TPSAB1, TPSB2, TPTE2, TRABD, TRADD, TRAF2, TRIAP1, TRIB3, TRIM15, TRIM34, TRMT10A, TRO, TRPM2, TRPV2, TSC22D1, TSPAN4, TSPO, TUBA1A, TUBA1B, TUBB6, TUSC3, TWF2, TXNDC15, TYMS, TYROBP, UBE2C, UBE2D2, UBE2L6, UBE2T, UCN, UGT1A6, UNC93B1, URGCP, USP18, USP48, UTP6, VAMP5, VEGFA, VEGFC, VILL, VIRMA, VKORC1, VOPP1, WASF2, WDR3, WDR33, WDR41, WDR54, WNT5A, WNT6, XBP1, XYLT2, YBX3, YDJC, YWHAH, ZBED8, ZBTB25, ZBTB42, ZBTB6, ZC3H10, ZDHHC8, ZNF100, ZNF14, ZNF226, ZNF256, ZNF267, ZNF302, ZNF320, ZNF337, ZNF383, ZNF395, ZNF430, ZNF436, ZNF469, ZNF524, ZNF581, ZNF638, ZNF646, ZNF671, ZNF675, ZNF708, ZNF764, ZNF789, ZNF79, ZNF816, ZNF85, ZNF879, ZXDA

Column: pone.0042377.s012.xls-109T_vs_109N_down-Unnamed_11
Caption: the matched normal tissues, while an average of 1743 mRNAs (range from 1081–2140) down-regulated (**Table S12**)  Differentially Expressed mRNAs.(XLS)  Click here for additional data file
Genes (980): AASS, ABCB1, ABCB8, ABCC11, ABCC6, ABHD17C, ABLIM2, ABTB1, ACAA1, ACACB, ACBD4, ACBD5, ACCS, ACOT11, ACOT12, ACSF2, ACSL5, ACSM2A, ACSM2B, ACSM3, ACSS3, ACTA2, ACVR1B, ACY1, ACY3, ADAMTS10, ADAMTS15, ADCYAP1, ADH6, ADI1, ADM5, ADPRHL1, AGO1, AGO2, AGPAT1, AGXT2, AHCYL2, AIF1L, AIFM1, AIG1, AIPL1, AKR7A3, ALAD, ALB, ALDH16A1, ALDH1B1, ALDH2, ALDH3A2, ALDH4A1, ALDH6A1, ALDH8A1, ALDOA, ALDOB, AMBP, AMMECR1, AMN, ANKRD2, ANKS1B, ANO10, AP1M2, APLP1, APOA1, APOC2, APOD, APOE, APOM, APOO, AQP10, AQP11, AQP3, AQP6, AQR, ARCN1, ARHGAP18, ARHGEF3, ARL4D, ASAP2, ASB10, ASB9, ASGR2, ASNS, ASS1, ATF7, ATG9B, ATP5F1A, ATP5F1B, ATP5F1C, ATP5MC3, ATP6V0B, ATP6V0E2, ATP6V1C2, ATXN2L, AUH, AVL9, AVPR2, AZGP1, AZU1, BACE2, BAIAP2, BCAM, BCKDHB, BCL11A, BCL7A, BCLAF1, BEND7, BHLHE40, BICDL1, BLTP1, BTG2, C16orf89, C17orf78, C1QTNF3, C1orf53, C22orf31, C2CD4B, C3orf52, C5orf47, C7, C8G, CA12, CA2, CACNA1G, CACNG5, CADM4, CALML5, CAMK2G, CAPN10, CAPN3, CAPN5, CAPS, CARNS1, CASS4, CASZ1, CATSPERD, CAV1, CCDC190, CCDC33, CCDC50, CCL21, CCN2, CCNK, CCNT2, CCR9, CD164, CD33, CDC42EP3, CDH16, CDH18, CDH23, CDKN1C, CEACAM1, CEACAM3, CELF3, CELF6, CEP295, CGNL1, CH25H, CHAC1, CHAT, CHDH, CHGB, CHIA, CILK1, CIMIP4, CINP, CIZ1, CKB, CLCF1, CLCNKA, CLDN16, CLDN6, CLDN7, CLDN9, CLU, CLYBL, CMIP, CMTM3, CMTM4, CNKSR2, CNR1, COBLL1, COL11A2, COL18A1, COL22A1, COL4A3, COL4A5, COL7A1, COLEC11, COPG1, COQ10B, COQ3, COTL1, COX7B, CPEB4, CPN2, CPT1B, CPXM1, CRB3, CRHBP, CRYAA, CRYBB3, CRYL1, CSAD, CSDC2, CSPG5, CSRNP1, CTAG2, CTF1, CTSA, CTSH, CTXN1, CTXN3, CUL7, CYCS, CYP17A1, CYP19A1, CYP1B1, CYP26B1, CYP4A22, CYP4F11, CYP8B1, CYS1, CYSTM1, DACH1, DAZL, DCAKD, DCBLD2, DCN, DCXR, DDC, DDR1, DEFB1, DEFB118, DEFB128, DENND6B, DGKG, DHRS11, DHRS4, DHRS4L2, DIAPH3, DIRAS1, DIRAS3, DLEC1, DLGAP3, DLK1, DNAAF3, DNAJB1, DNASE1, DOHH, DPP6, DRC8, DTNB, DUT, ECHDC1, ECHS1, EDAR, EDARADD, EDDM3A, EFCAB14, EFEMP1, EFNA4, EGF, EGR3, EHBP1, EIF1AY, EIF2B4, ELF3, ELOB, EMILIN1, EML2, EMX1, EN2, EPM2A, ERICH4, ERP27, ERRFI1, ESPL1, ESPN, ESRRG, ETNK2, EVI2A, EXOSC7, EXTL1, F13B, F2, FAAH, FABP3, FABP6, FAIM, FAM149A, FAM186B, FAM193B, FAM194C, FAM3A, FAM3B, FAM43B, FBLN1, FCAMR, FCGBP, FGD1, FGFRL1, FHIT, FIG4, FLRT2, FMO4, FOLH1, FOLR1, FOLR3, FOS, FOXD1, FOXJ1, FOXN4, FRAS1, FREY1, FTCD, FTL, FUOM, FXYD2, FZD7, G0S2, G6PC1, GABARAPL1, GABRB3, GADD45B, GADD45G, GALNT8, GARIN5A, GAS1, GATD3, GCDH, GCOM1, GDF15, GDPD3, GEM, GFRAL, GGA1, GGACT, GGH, GGN, GGT5, GGT6, GH1, GINM1, GIPC1, GK, GKN1, GLRA2, GLUD2, GLYAT, GLYATL1, GLYCTK, GMPR, GNAS, GNG12, GNL3L, GNRH2, GOLGA6A, GP2, GPC3, GPM6B, GPNMB, GPT2, GPX3, GRHPR, GRTP1, GSTM3, GSTM5, GSTO2, GSX1, GTF2A1, H2AC21, H4C16, H4C3, H4C6, HABP4, HADH, HEMGN, HEPACAM2, HES7, HGD, HGFAC, HIF3A, HMGB2, HNF4A, HOGA1, HOMEZ, HOXA7, HOXB9, HOXC4, HOXD1, HOXD10, HPGD, HRC, HSD11B2, HSD17B10, HSFX2, HSPA1A, HSPA1B, HSPA2, HSPB7, HTR6, HYAL1, HYKK, IGFBP2, IGFBP5, IGLL1, IGLL5, IL15, IL17RC, IL18BP, IL27RA, IL33R, IL4I1, IL5RA, IL6, ILK, INA, INSYN1, INTS6, INTS8, IQCN, IRF2BPL, IRF5, IRS2, ISCU, ISYNA1, ITLN1, ITM2B, ITPRIPL1, IZUMO4, JMY, JPH4, JUNB, JUND, KANSL1L, KATNAL2, KCNE5, KCNH6, KCNQ5, KIRREL2, KLF2, KLHL30, KLHL33, KLK15, KLK3, KRT14, KRT19, KRT32, KRT7, KRT72, KRTAP1-3, KRTAP10-10, KRTAP19-8, LAMTOR5, LCN2, LDB3, LDHB, LDHD, LECT2, LGMN, LHPP, LHX6, LILRB1, LIMK2, LIMS3, LMTK3, LMX1B, LOXL1, LRP11, LRP5, LRPAP1, LRRC40, LRRC8D, LSR, LTB4R, LTBP1, LUZP1, LY6G6C, LY6H, MAB21L2, MAL, MAP6, MAPKAP1, MARCHF2, MARVELD3, MATCAP2, MAZ, MCCD1, MCOLN3, MDFI, MED12L, MEF2B, MEGF11, METRN, METRNL, MFAP4, MFSD12, MIEF2, MINDY1, MLF1, MMP7, MMUT, MPC1, MPIG6B, MRGPRX1, MRPS25, MSH5, MSMO1, MSRA, MT1B, MT1E, MT1F, MT1G, MT1H, MT1X, MT2A, MTARC2, MTFR1, MTHFS, MTHFSD, MTURN, MTX1, MUC1, MUTYH, MYBPC1, MYL3, MYO1C, MYO1G, MYO5A, MYO6, MYOM1, MYOZ1, NAA60, NACAD, NAGS, NAP1L2, NAPSA, NAV2, NBEAL1, NCCRP1, NDEL1, NDUFAF4, NDUFB2, NECAB1, NECAB2, NECAB3, NEDD9, NEFH, NEIL2, NFASC, NHLRC4, NKAIN4, NKAPL, NKD2, NKX3-1, NOL6, NOX4, NOXO1, NPB, NPL, NPW, NPY5R, NQO2, NR1D1, NR2F1, NR2F2, NR3C1, NR4A3, NRG1, NSD1, NT5DC1, NT5E, NUTM2G, NXPE2, OAT, OGDH, OGG1, OLFML3, OLIG1, OMP, OPA3, OPN1LW, OPRM1, OR10G2, OR13C9, OR13H1, OR1D2, OR2A1, OR2B11, OR2T12, OR2T6, OR3A3, OR4D6, OR4K17, OR52J3, OR56A1, OR5K3, OR9A4, OSGIN1, OVOL1, OXT, PALM, PALS1, PANX2, PAPLN, PAQR7, PAX4, PAX7, PAX8, PBLD, PCBP3, PCCA, PCCB, PCDHAC1, PCDHB3, PCDHGA4, PCK1, PCK2, PCP4, PCSK1N, PCYT1B, PCYT2, PDE8B, PDHB, PDP2, PDSS2, PDZK1IP1, PEBP1, PEBP4, PEPD, PER1, PEX19, PEX7, PFKFB1, PFKFB2, PGM5, PGPEP1, PHLDB1, PHLDB2, PHOSPHO1, PHYHD1, PI16, PICALM, PICK1, PIP5K1B, PIR, PLA2G2A, PLA2R1, PLAAT2, PLAUR, PLD1, PLEKHA4, PLEKHA6, PLEKHB1, PLEKHG5, PLEKHG7, PLIN4, PLIN5, PLP1, PODXL, POLDIP3, POLL, POPDC1, PPIP5K1, PPM1J, PPP1R14A, PPP1R14D, PPP2R2B, PPP4R4, PQBP1, PRAMEF8, PRELP, PRKCB, PRKD2, PRLHR, PRLR, PRMT2, PROM2, PRR15, PRR15L, PRRG2, PRSS50, PRTFDC1, PSMB8, PTGDS, PTGER1, PTGS1, PTH1R, PTK2, PTN, PTOV1, PTPN6, PTPRC, PTPRO, PXK, RAB25, RAB29, RAD54L, RALYL, RAMP1, RANBP2, RANBP3L, RARA, RARRES1, RASD1, RASGRP2, RASGRP4, RASSF10, RBM10, RBM20, RBM38, RBM47, RBP1, RBP4, RBP5, RCAN1, RCOR3, RDH10, REEP2, REEP6, REG4, RENBP, RFX2, RGS16, RHBDD2, RHBG, RHCG, RHOV, RIDA, RND1, RNF144A, RNF180, RNF186, RNH1, RNPC3, ROBO1, RPL26, RPS4Y1, RSPRY1, RUFY1, S100A1, S100A14, S100B, SAT1, SAT2, SBSPON, SCGB1D2, SCUBE1, SDHB, SDHD, SDSL, SELENBP1, SELENOP, SEMG1, SENP6, SERAC1, SERPINA3, SERPINE1, SERTAD1, SESN2, SETD3, SFTA2, SFXN2, SFXN5, SGK1, SH2B1, SH2D2A, SH3YL1, SHBG, SHH, SHISA3, SHMT1, SHROOM1, SIGLEC7, SIRPG, SKA2, SKIDA1, SKIL, SLAIN2, SLC16A4, SLC17A1, SLC22A1, SLC22A13, SLC22A6, SLC22A8, SLC24A4, SLC25A33, SLC25A35, SLC25A38, SLC25A4, SLC25A42, SLC25A5, SLC26A6, SLC27A5, SLC2A4RG, SLC30A2, SLC33A2, SLC34A1, SLC36A2, SLC38A12, SLC45A3, SLC47A2, SLC48A1, SLC4A1, SLC4A3, SLC6A20, SLPI, SMIM24, SMIM29, SMPD1, SMS, SOCS3, SORBS1, SORCS1, SOWAHA, SOX14, SP1, SPACA9, SPAG11B, SPAM1, SPATA22, SPATA45, SPCS1, SPHK2, SPMIP6, SPMIP7, SPN, SPNS1, SPNS3, SPOCD1, SPOCK2, SPOPL, SPP1, SPRR1B, SPSB4, SPTB, SRPK2, SRRM2, SSBP4, SSC5D, SSH1, SSPN, SSTR2, SSTR5, ST3GAL4, STAP1, STAT6, STAU1, STRADB, SUCLG1, SUCLG2, SUCNR1, SULF1, SULT1C2, SUSD2, SUSD3, SUSD4, SYBU, SYN2, SYNGR3, SYT1, SYT2, SZT2, TACC2, TACSTD2, TAF6, TAS2R40, TBX5, TCF21, TCIM, TDRD3, TEF, TENT5B, TENT5C, TESMIN, TFG, TH, TINAGL1, TIPE3, TLCD4, TM7SF2, TMC4, TMCC2, TMED4, TMEM115, TMEM116, TMEM132E, TMEM150A, TMEM158, TMEM174, TMEM178A, TMEM192, TMEM231, TMEM38A, TMEM44, TMEM52, TMEM86A, TMEM8B, TMIE, TMPRSS4, TNC, TNIK, TNNC1, TNS2, TOX3, TPD52L1, TPD52L2, TPO, TPRN, TRAFD1, TREH, TREX1, TRH, TRIM13, TRIM14, TRIM8, TSC22D1, TSHB, TSKU, TSPAN1, TSPAN2, TSPYL1, TST, TTC36, TUBB2A, TYRO3, TYRP1, UBE2E2, UCHL1, UGT2A1, UGT2B10, UGT2B11, UGT2B4, UGT2B7, UPK1A, UPK2, UQCRC1, UQCRFS1, UQCRH, UQCRHL, USP42, UTY, VRK3, VSIG2, VSTM2L, VTN, VWA7, VWA8, WAS, WASHC2C, WDR86, WFDC2, WNT7A, WSCD2, XPNPEP2, XPO4, XPR1, XYLB, ZBTB16, ZBTB8B, ZC3H12A, ZDHHC16, ZDHHC4, ZFP36, ZFTRAF1, ZGLP1, ZMYND15, ZNF205, ZNF230, ZNF397, ZNF488, ZNF493, ZNF503, ZNF577, ZNF583, ZNF596, ZNF709, ZNF750, ZNF771, ZNF843

Column: pone.0042377.s012.xls-110T_vs_110N_up-Unnamed_11
Caption: the matched normal tissues, while an average of 1743 mRNAs (range from 1081–2140) down-regulated (**Table S12**)  Differentially Expressed mRNAs.(XLS)  Click here for additional data file
Genes (1473): A4GALT, AAMDC, AAMP, AAR2, ABCC3, ABCC9, ABCF2, ABHD12, ABI3, ABITRAM, ABT1, ACAN, ACAP3, ACD, ACE, ACKR1, ACP4, ACTL10, ADA, ADAMTS15, ADAMTS9, ADAMTSL4, ADCY7, ADISSP, ADM, ADO, ADORA2A, ADORA3, ADPRS, ADSL, AEN, AFDN, AGAP3, AGT, AGTR1, AHNAK, AIMP1, AK2, AK8, ALG14, ALKBH2, ALKBH3, ALPK2, AMDHD2, AMER1, AMIGO1, AMIGO3, AMOTL2, ANG, ANGPTL4, ANKHD1, ANKHD1-EIF4EBP3, ANKRD16, ANKRD37, ANKRD39, ANKRD49, ANO1, AP1S2, AP5Z1, APAF1, APLP1, APOBEC3F, APOBR, APOC1, ARHGAP42, ARHGEF16, ARID3B, ARL4C, ARMC6, ARMH1, ARPC1B, ASB18, ASCC3, ASCL2, ASGR1, ASIC1, ASIP, ASNS, ATOSB, ATP11C, ATP1B2, ATP2A3, ATP5PF, ATP6V1G1, ATRIP, AUTS2, AVPI1, AXL, B3GALT4, B3GALT6, B3GNT8, B3GNT9, B4GALNT4, B4GALT2, BABAM2, BAHCC1, BAIAP2L2, BASP1, BATF2, BBS7, BCL2, BCL2A1, BCL2L14, BCL3, BCL6B, BHLHE40, BICD1, BLOC1S3, BLVRA, BMP2, BMP6, BOLA2, BOLA3, BRAT1, BRI3BP, BTBD7, BTN3A1, BTNL3, C10orf71, C11orf71, C17orf107, C17orf67, C19orf33, C19orf47, C1QA, C1QB, C1QL1, C1orf162, C1orf54, C1orf74, C22orf31, C2CD4B, C3AR1, C3orf70, C5orf15, C8G, C8orf58, CA11, CACNG6, CADM2, CALCRL, CALHM4, CALHM6, CAMK1D, CAMKK1, CAPN1, CAPN12, CARD16, CARD19, CARD9, CARNS1, CASKIN2, CASP1, CASP8AP2, CASZ1, CAVIN3, CBLN3, CBR3, CBX4, CCDC102A, CCDC107, CCDC127, CCDC183, CCDC184, CCDC28B, CCDC61, CCDC74A, CCDC74B, CCDC85A, CCDC85B, CCDC86, CCDC87, CCDC90B, CCDC97, CCL18, CCL19, CCL20, CCL21, CCL3, CCL3L1, CCL3L3, CCL4L1, CCL5, CCN5, CCND2, CCNF, CCNJL, CCR1, CCR10, CCR2, CCR7, CD163, CD247, CD248, CD27, CD33, CD36, CD3D, CD3E, CD40, CD6, CD93, CDC16, CDC20, CDH23, CDKL3, CDKN3, CDPF1, CDR2L, CDV3, CEBPA, CELF5, CENPK, CENPL, CENPP, CENPW, CEP170, CEP68, CES5A, CFAP119, CFAP251, CFB, CFD, CFLAR, CGB2, CH25H, CHAF1A, CHD3, CHFR, CHM, CHML, CHST1, CHST14, CHST2, CHST7, CHTF18, CIB1, CIB2, CILP, CIMAP1B, CIMAP1D, CISD3, CKLF, CLDN15, CLDN22, CLEC14A, CLEC4M, CLEC7A, CLIC1, CLIC3, CLMB, CLSTN3, CMC4, CMTM1, CNIH4, CNOT4, CNP, CNRIP1, CNTROB, COA4, COG5, COL23A1, COL5A3, COL6A2, COMT, COMTD1, COX15, COX4I2, COXFA4L2, CPLX1, CPM, CPT1A, CRIP1, CRIP2, CRIP3, CRKL, CRLF1, CRYBB2, CSF3R, CSNK1G1, CSPG4, CSRNP1, CST7, CSTF2T, CSTPP1, CTAGE4, CTAGE9, CTBP2, CTCFL, CTIF, CTRL, CTSC, CTU1, CXADR, CXCL1, CXCL16, CXCL2, CXCL3, CXCL9, CXCR6, CYB5R3, CYB5R5, CYBC1, CYGB, CYP2J2, CYP2R1, CYP2W1, DAND5, DCBLD2, DCTN5, DDIT4, DDRGK1, DDX6, DEAF1, DEDD2, DEF6, DEF8, DEGS1, DENND1A, DENR, DEPDC5, DEPP1, DERL1, DERL3, DGKQ, DHCR24, DHPS, DIAPH2, DIP2A, DIPK1B, DIPK2B, DISP2, DLGAP5, DLX4, DMTN, DNAJC22, DND1, DOC2A, DOCK9, DOK1, DOK2, DOK3, DOLK, DPCD, DPEP2, DRD4, DSEL, DTNBP1, DUSP1, DUSP14, DUSP18, DYRK1A, DZIP1L, E2F2, E4F1, EBF4, ECE2, EDA, EDN2, EEF1D, EFCC1, EFNA3, EGFL8, EGFR, EGLN3, EGR1, EGR3, EHBP1, EHD2, EID1, EID2B, EIF1AY, EIF2B3, EIF4A1, ELF2, ELL2, ELOF1, EMP3, ENDOD1, ENHO, ENO2, ENSA, EOMES, EPHA10, EPHB2, EPOP, EPPK1, ERAP1, ERCC1, ERGIC1, ERI2, ETNPPL, ETV1, ETV7, EVPLL, EXOSC5, EXOSC9, FAAP20, FAM110A, FAM110C, FAM110D, FAM111A, FAM13C, FAM167B, FAM219A, FAM222B, FAM241A, FAM43A, FAM43B, FAM50A, FAM78B, FAM90A1, FANCD2, FASN, FBL, FBRS, FBXL7, FBXO41, FBXW9, FCER1G, FCGR2B, FCHO1, FCHSD1, FEM1A, FEM1C, FEN1, FERMT3, FEV, FGA, FGB, FGF19, FGFR4, FGGY, FHIP2A, FHL3, FIGNL1, FKBP11, FKBP1B, FKBPL, FLCN, FLT1, FLT3LG, FLT4, FLYWCH1, FN1, FOLR2, FOSL1, FOXD4, FOXD4L1, FOXD4L3, FOXD4L6, FOXF1, FOXL1, FOXQ1, FOXS1, FPR1, FPR3, FRAT1, FRMD8, FSCN1, FSTL3, FURIN, FUT1, FUT4, FXYD5, FXYD7, FYN, GABRB1, GAGE12D, GAGE2B, GAGE2C, GAL3ST1, GAL3ST4, GAMT, GDF11, GDF15, GFOD1, GGN, GGTLC2, GIMAP1, GINS2, GIT1, GIT2, GJA4, GJB4, GJC2, GJD3, GLIPR1, GNA15, GNAZ, GNB1L, GNG2, GNLY, GOLT1A, GON4L, GPAT2, GPC1, GPC6, GPM6A, GPR135, GPR153, GPR173, GPR20, GPR35, GPR4, GPRIN2, GPSM1, GPX7, GRAP, GRIN2D, GRIN3B, GRPEL2, GSG1L, GSPT1, GSPT2, GSTO1, GTF2A1L, GTF2F1, GTSF1, GUCA1B, GUCD1, GUCY1A1, GZMB, H1-2, H2AX, H4C11, HADHA, HAMP, HAPLN3, HAUS5, HAUS7, HBM, HCAR2, HCK, HCST, HDAC11, HDDC3, HEYL, HHEX, HHIPL1, HIGD1B, HK2, HLA-B, HLA-DMA, HLA-DOB, HLA-DRA, HLA-DRB5, HLA-F, HM13, HMBOX1, HMGB1, HMGN2, HMOX1, HNMT, HNRNPA3, HOXB4, HOXD11, HOXD4, HOXD9, HPR, HPS1, HPS6, HRAS, HRCT1, HS3ST1, HS3ST2, HSD11B1, HSPA12B, HSPA6, HSPB2, HTRA3, HYI, ICAM3, ID4, IDH3B, IDS, IER2, IER3, IER5L, IFI27, IFI27L2, IFI30, IFIT5, IFITM1, IFNAR2, IFT172, IGF2BP1, IGLL5, IGSF21, IHO1, IKBIP, IKBKE, IKBKG, IL11RA, IL16, IL17B, IL1RAP, IL36R, IL4R, ILF3, INAFM1, INF2, ING1, INHBC, INPP5B, INPP5D, INSL3, IRS2, IRX3, IRX5, ISG15, ISG20, ITGA1, ITGA5, ITGAD, ITGAM, ITPRID1, ITSN1, JAM2, JAZF1, JMJD4, JMJD6, JPT1, JUN, KALRN, KAT8, KATNB1, KBTBD11, KBTBD2, KCNE3, KCNK3, KCNMA1, KCNMB3, KCTD11, KCTD9, KDELR3, KIDINS220, KIF1B, KIF21B, KIF26A, KIF3A, KIF7, KLHL25, KLHL35, KLHL36, KMT2E, KMT5A, KMT5B, KMT5C, KNOP1, KPNA2, KPNA4, KRABD3, KRAS, KRT19, KRT2, KRT8, KRT86, KRTAP19-1, KRTAP19-7, KRTAP20-2, KRTAP22-1, KRTCAP3, L3MBTL2, LAIR1, LAIR2, LAMA4, LAMB2, LAPTM5, LCTL, LDB1, LDHA, LEPROTL1, LGALS1, LGALS4, LGALS9C, LGI4, LGR6, LIG3, LILRB1, LIMK1, LIMK2, LIN37, LINGO2, LLGL1, LMAN2, LMTK1, LMTK3, LPAR2, LPAR6, LPCAT1, LRCH1, LRFN4, LRG1, LRRC23, LRRC3B, LRRC4B, LRRC59, LRRC70, LRRC75B, LRRC8E, LRRFIP1, LRWD1, LSM2, LSS, LST1, LTBP3, LTBR, LXN, LY6G5C, LY96, LZTS1, MACF1, MAGEA11, MAGOH, MAMDC4, MANEAL, MAP1A, MAP1S, MAP3K20, MAP3K6, MAP4K1, MAP6D1, MAP7D1, MAPK1, MAPK12, MARCHF9, MASP1, MBD6, MBOAT7, MBP, MCAM, MCM2, MCTP2, MCUB, MDFIC, MDGA1, MDK, MED11, MED26, MED8, MED9, MEGF6, MET, METAP1D, METTL22, METTL26, MICAL3, MICALL1, MIDN, MIP, MLEC, MMP11, MMP15, MMP28, MMP9, MN1, MNS1, MOB2, MOB3A, MOV10L1, MPEG1, MPG, MPI, MPZL2, MRM3, MRPL14, MRPL30, MRPL55, MRPS17, MS4A6A, MSR1, MSX1, MTF2, MUS81, MVB12A, MXD3, MXRA7, MYBBP1A, MYCL, MYDGF, MYO19, MYO1D, NAA20, NAALADL1, NAB1, NACC1, NACC2, NAGS, NAT14, NCAM1, NCAPH2, NCF4, NCKAP5L, NDUFV3, NECTIN1, NECTIN2, NEDD9, NEFL, NELFA, NELFB, NELFE, NEURL1B, NFKBIA, NFKBIE, NGDN, NGFR, NHLH1, NHLRC1, NHP2, NIN, NIPAL1, NKD2, NKG7, NLRP1, NLRX1, NMB, NME4, NNMT, NOB1, NOL3, NOP16, NOPCHAP1, NOTCH3, NOTCH4, NOVA2, NOXO1, NPDC1, NPFF, NPFFR2, NPHP3, NPIPB3, NPM1, NPM3, NR2C2AP, NRARP, NRIP2, NRM, NRP1, NRP2, NRROS, NSD2, NSD3, NSUN5, NUCB2, NUDT1, NUMBL, NUP88, NUPR1, NXNL2, OAS1, OAS2, OBSCN, ODF2, OFD1, OLFM1, OLFML2A, OR2G6, OR51E1, OR9Q1, ORAI1, ORAI3, OSBPL7, OSCP1, OSMR, OTOP3, P3H4, PA2G4, PABIR3, PABPC4L, PACSIN1, PAM16, PAQR4, PAQR8, PARP9, PCBD2, PCDH12, PCDH7, PCDHB10, PCDHB13, PCDHB14, PCDHB16, PCDHB2, PCDHB4, PCSK4, PCSK6, PCYOX1L, PDE4DIP, PDE9A, PDIA3, PDLIM7, PDS5A, PDX1, PDYN, PEAR1, PECAM1, PELI1, PES1, PFKP, PGAM4, PGAP4, PGF, PGRMC2, PHETA2, PHF19, PHF20L1, PHLDA1, PHLDA2, PHLDA3, PHOSPHO2, PHPT1, PHYKPL, PI16, PIGF, PIGL, PIGZ, PIH1D2, PILRA, PIP4K2A, PITPNC1, PKN3, PLAC8L1, PLAUR, PLCD3, PLD6, PLEKHF1, PLEKHM2, PLIN2, PLK3, PLP2, PLPP5, PLSCR3, PLXDC1, PLXNA3, PLXND1, PML, PMM1, PMP22, PNCK, POLD1, POLR1C, POLR2C, POLR2D, POLR2J, POLR3C, POMZP3, POP7, POU2AF3, POU2F2, POU5F1B, PPAN, PPIAL4E, PPIE, PPIL1, PPP1R14D, PPP1R3B, PPP1R3C, PPP1R3G, PPP1R9B, PPP2R1B, PPP2R5D, PRAF2, PRAM1, PRDM15, PRDX4, PRELID1, PRH1, PRKACB, PRMT2IP, PROCA1, PROCR, PROP1, PRR15L, PRR19, PRRT1, PRRX2, PRSS16, PRSS23, PSD4, PSMA6, PSMB10, PSMB9, PSMD7, PSMD8, PSME1, PSME3IP1, PSORS1C1, PTGER3, PTPN2, PTPRF, PTPRU, PTRH2, PTTG1, PTTG2, PUS1, PWWP2A, PYCARD, QRFPR, R3HDM1, RAB20, RAB26, RAB33A, RAB33B, RAB3A, RAB3D, RAB42, RAB6B, RAB9B, RABEP2, RABL6, RAC2, RAI1, RALA, RARRES2, RASAL3, RASD2, RASIP1, RASL10B, RASL12, RBAK, RBBP6, RBIS, RBM19, RBP1, RBP7, RCOR3, RCSD1, RELA, RELB, RELL1, REPS2, RETN, RFK, RFX7, RGPD1, RGS12, RGS14, RGS3, RHBDD3, RHBDF1, RHOQ, RHOU, RHOV, RHOXF1, RIC1, RIMBP3B, RIMBP3C, RIOK2, RIPK3, RIPOR3, RMDN3, RMI2, RNASE6, RNASEH2B, RNASET2, RND1, RND3, RNF112, RNF113A, RNF126, RNF170, RNF207, RNF215, RNF25, RNF7, RNFT2, RNLS, RO60, ROM1, ROR1, RORC, RPA4, RPAIN, RPF2, RPL11, RPL31, RPL34, RPL35, RPL35A, RPL36AL, RPL37, RPL39L, RPS15, RPS29, RPS6KA1, RPUSD2, RRAD, RRAGA, RRP1, RRS1, RSF1, RUFY3, RUNX1T1, S100A11, S100A3, S1PR2, S1PR3, S1PR4, SAC3D1, SACK1H, SACS, SALL2, SAMD10, SAMD8, SAMHD1, SANBR, SAP30, SAPCD2, SARNP, SAYSD1, SCAMP5, SCARA3, SCFD2, SCGB3A1, SCLT1, SCNN1D, SCO2, SDF2L1, SDHAF4, SDS, SEC61A2, SELPLG, SEMA4C, SEMA5B, SEMA7A, SERF1A, SERHL2, SERINC3, SERPINF1, SERTAD1, SERTAD2, SEZ6L2, SFN, SFT2D2, SFTPA1, SFTPD, SFXN3, SGCA, SGF29, SGPP2, SGSH, SGSM1, SH2B2, SH2B3, SH2D1B, SH3GL1, SH3PXD2B, SHISA9, SHISAL2A, SHROOM2, SIDT2, SIGLEC1, SIGLEC12, SIGLEC8, SIKE1, SIRPA, SIRT5, SIT1, SIX5, SKAP1, SKI, SKP2, SLA2, SLC19A1, SLC25A51, SLC27A1, SLC27A3, SLC28A1, SLC29A1, SLC29A2, SLC2A4, SLC35A2, SLC35A4, SLC35E1, SLC37A4, SLC39A11, SLC44A1, SLC45A2, SLC52A2, SLCO3A1, SLFN14, SLITRK4, SLITRK6, SLX9, SMAD7, SMCO4, SMIM3, SMPDL3B, SNAI1, SNAI3, SNRPA, SNRPA1, SNRPD1, SNRPD2, SNRPD3, SNRPE, SNX8, SOCS3, SOD2, SON, SOWAHD, SOX17, SOX6, SP110, SPAG4, SPATS2, SPCS3, SPECC1, SPG7, SPIB, SPIRE2, SPN, SPOCD1, SPRR4, SPRY1, SPSB1, SPTBN5, SRA1, SRCAP, SRD5A2, SRGAP2, SRSF3, SSH1, SSH3, ST7L, ST8SIA4, STAC3, STAMBPL1, STAP2, STAT1, STBD1, STK32C, STMN3, STOML1, STX1B, SUFU, SUV39H1, SYDE1, SYNCRIP, SYNGR1, SYNGR2, SYNPO, SYT13, SYTL1, TAB1, TACR1, TAL2, TAMALIN, TANK, TAP2, TAPBP, TARP, TAS1R1, TBC1D10A, TBC1D2, TBC1D25, TBCC, TBX18, TBX2, TBX6, TBXAS1, TCEA3, TCTN1, TECPR2, TEDC2, TENT5A, TESK1, TEX38, TFPI, TFPT, TGFBI, TGM2, THBD, THBS4, THG1L, TICAM1, TIGD5, TIMD4, TIMM29, TIMM8A, TIMP1, TIPE2, TK1, TLCD2, TLE3, TLK1, TM9SF1, TMBIM1, TMC7, TMEM119, TMEM121, TMEM127, TMEM132A, TMEM141, TMEM158, TMEM175, TMEM187, TMEM201, TMEM217, TMEM223, TMEM229B, TMEM233, TMEM263, TMEM268, TMEM54, TMEM67, TMEM86B, TMEM91, TMEM92, TMSB10, TMSB15A, TMSB15B, TNFRSF4, TNFSF13B, TNFSF14, TOR4A, TOX4, TPM1, TPM2, TPRX1, TPSAB1, TPSB2, TRADD, TRAF2, TRAF6, TRAF7, TRAPPC2L, TRIB3, TRIM15, TRIM46, TRIM59, TRIM66, TRIM74, TRNP1, TROAP, TRPM2, TRPV2, TRPV3, TSHZ3, TSLIG2, TSLIG3C, TSPAN10, TSPAN11, TTBK1, TTYH1, TUBA1A, TUBA1B, TUBA1C, TUBA4A, TUBB, TUBB3, TUBB6, TUBG1, TUBGCP5, TULP3, TUSC3, TWF2, TWIST1, TXNDC15, TYROBP, UBAP2L, UBE2S, UBQLNL, UCN, ULK2, UNC93B1, UPP2, UQCR10, USE1, USF1, USP27X, USP51, UTY, VAMP5, VHL, VILL, VOPP1, VPS11, VPS18, VPS26B, WDR4, WDR54, WDR74, WFDC1, WIPF2, WWP2, XIRP2, XKR8, XYLT2, YAE1, YDJC, YWHAH, ZBED4, ZBED8, ZBP1, ZBTB1, ZBTB2, ZBTB25, ZBTB3, ZBTB33, ZBTB38, ZBTB45, ZBTB6, ZBTB9, ZC3H10, ZC3H12A, ZC3HAV1, ZCCHC10, ZCCHC24, ZDHHC12, ZDHHC14, ZDHHC18, ZFP91, ZIC2, ZMYND10, ZMYND15, ZMYND19, ZNF100, ZNF14, ZNF174, ZNF22, ZNF226, ZNF230, ZNF256, ZNF264, ZNF282, ZNF3, ZNF320, ZNF329, ZNF34, ZNF354B, ZNF383, ZNF394, ZNF395, ZNF467, ZNF469, ZNF48, ZNF480, ZNF511, ZNF524, ZNF574, ZNF577, ZNF579, ZNF581, ZNF584, ZNF586, ZNF593, ZNF622, ZNF628, ZNF629, ZNF646, ZNF672, ZNF674, ZNF675, ZNF7, ZNF703, ZNF710, ZNF764, ZNF768, ZNF775, ZNF780A, ZNF780B, ZNF79, ZNF816, ZNF844, ZNF85, ZNF93, ZPR1, ZSCAN22, ZSWIM1, ZSWIM7, ZXDA, ZXDB
